Paper: PMC11980178
Source: Rummagene, which extracts columns of genes from supplementary tables. Genes are given as human symbols even where the study used another organism, and not in the table's order.

Column: 40246_2025_Article_749.nxml-Table_2-Gene; 40246_2025_Article_749.nxml-Table_3-Gene
Genes (6): COL11A1 COL18A1 COL2A1 FBN1 P3H2 VCAN
